Paper: PMC13771349
Source: Rummagene, which extracts columns of genes from supplementary tables. Genes are given as human symbols even where the study used another organism, and not in the table's order.

Column: v1.xml-Table_3-Gene_name
Genes (21): ANKFY1 ARF1 CCNE1 CDK2 CDK4 CDK6 CDKN2A CDKN2B EGFR GAPDH GET4 HIF1A HRAS JAK2 MAP4 MAPK14 NRAS PDE4D PTEN SLC25A46 TRIB3

Column: v1.xml-Table_4-Gene
Genes (20): ANKFY1 ARF1 CCNE1 CDK2 CDK4 CDK6 CDKN2A CDKN2B EGFR GET4 HIF1A HRAS JAK2 MAP4 MAPK14 NRAS PDE4D PTEN SLC25A46 TRIB3
